Source: Rummagene, which extracts columns of genes from supplementary tables. Genes are given as human symbols even where the study used another organism, and not in the table's order.

Genes (20): CHRM1, RELA, SLC6A3, MAOA, CYP1B1, MAOB, CYP1A1, TRPV1, SCN5A, PTGS2, SLC6A2, AHR, ADRB2, DRD1, ADRA1B, NOS3, MUC1, CD86, TRPA1, ALOX5
Column: main.nxml-Table_1-Abbreviation

Genes (27): SLC6A2, ADRA2A, ADRA1B, ADRA1A, CACNA1G, ADRA2B, TRPV3, CACNA1H, RELA, ABCC2, PTGS1, ALOX5, ADRB2, CHRM1, ADRA2C, PLAU, TRPV1, ADRA1D, PTGS2, TRPA1, MAOA, FIP1L1, DRD1, SCN5A, SLC6A3, NOS3, MAOB
Column: main.nxml-Table_2-Abbreviation

Paper: PMC11046106
